Paper: PMC12581398
Source: Rummagene, which extracts columns of genes from supplementary tables. Genes are given as human symbols even where the study used another organism, and not in the table's order.

Column: 12967_2025_7174_MOESM3_ESM.pdf-0-SDC2
Genes (26): APLP2, CD320, CD8A, CSF1R, CSF2RA, CSF3R, IL15RA, IL2RG, ITGA3, ITGA6, ITGB4, KLRD1, LILRB1, LILRB2, NRP1, NRP2, OCLN, PLXNA1, PLXNA2, PLXNA3, PLXNB1, PLXNB2, PLXND1, SIRPA, TGFBR1, TGFBR2
